Paper: PMC10210411 (part 1 of 7)
Gene lists read by software from the paper's tables and supplementary files (Rummagene). Names were converted to human gene symbols, whatever the organism studied; row order is not kept.

Column: 13058_2023_1627_MOESM4_ESM.xlsx-All_Subtypes_genes-Gene
Caption: pathogenic in each ancestral group to identify ancestry-specific differences in tumor DNA. Additional file **4**  Additional file 4: Table S3: Results from the analysis of cancer somatic variants classified as pathogenic or likely pathogenic in each ancestral group from tumor DNA. Contains the frequency of carriers for alterations in each of the genes compared, the P value from a direct comparison between the two ancestry groups, and a P value adjusted for multiple hypothesis testing, as well as the most frequent alterations for each ancestry group
Genes (633): ABCB1, ABCC3, ABL1, ABL2, ABRAXAS1, ACTA2, ACVR1, ACVR1B, AGO1, AJUBA, AKT1, AKT2, AKT3, ALK, AMER1, APC, APLNR, APOB, AR, ARAF, ARHGAP26, ARHGAP35, ARID1A, ARID1B, ARID2, ARID5B, ASNS, ASPSCR1, ASXL1, ATIC, ATM, ATP7B, ATR, ATRX, AURKA, AURKB, AXIN1, AXIN2, AXL, B2M, BAP1, BARD1, BCL10, BCL11B, BCL2L1, BCL2L11, BCL6, BCL7A, BCLAF1, BCOR, BCORL1, BCR, BIRC3, BLM, BMPR1A, BRAF, BRCA1, BRCA2, BRD4, BRIP1, BTG1, BTK, C3orf70, C8orf34, CALR, CARD11, CARM1, CASP8, CASR, CBFB, CBL, CBLB, CBLC, CBR3, CCDC6, CCND1, CCND2, CCND3, CCNE1, CD19, CD22, CD274, CD40, CD70, CD79A, CD79B, CDC73, CDH1, CDK12, CDK4, CDK6, CDK8, CDKN1A, CDKN1B, CDKN1C, CDKN2A, CDKN2B, CDKN2C, CEBPA, CEP57, CFTR, CHD2, CHD4, CHD7, CHEK1, CHEK2, CIC, CIITA, CKS1B, CREBBP, CRKL, CRLF2, CSF1R, CSF3R, CTC1, CTCF, CTLA4, CTNNA1, CTNNB1, CTRC, CUL1, CUL3, CUL4A, CUL4B, CUX1, CXCR4, CYLD, CYP1B1, CYP2D6, CYP3A5, CYSLTR2, DAXX, DDB2, DDR2, DDX3X, DICER1, DIS3, DIS3L2, DKC1, DNM2, DNMT3A, DOT1L, DPYD, DYNC2H1, ECT2L, EGF, EGFR, EGLN1, EIF1AX, ELF3, ELOC, EMSY, ENG, EP300, EPCAM, EPHA2, EPHA7, EPHB1, EPHB2, EPOR, ERBB2, ERBB3, ERBB4, ERCC1, ERCC2, ERCC3, ERCC4, ERCC5, ERCC6, ERG, ERRFI1, ESR1, ETS1, ETS2, ETV1, ETV4, ETV5, ETV6, EWSR1, EZH2, FANCA, FANCB, FANCC, FANCD2, FANCE, FANCF, FANCG, FANCI, FANCL, FANCM, FAS, FAT1, FBXO11, FBXW7, FCGR2A, FCGR3A, FDPS, FGF1, FGF10, FGF14, FGF2, FGF23, FGF3, FGF4, FGF5, FGF6, FGF7, FGF8, FGF9, FGFR1, FGFR2, FGFR3, FGFR4, FH, FHIT, FLCN, FLT1, FLT3, FLT4, FNTB, FOXA1, FOXL2, FOXO1, FOXO3, FOXP1, FOXQ1, FRS2, FUBP1, FUS, GABRA6, GALNT12, GATA1, GATA2, GATA3, GATA4, GATA6, GEN1, GLI1, GLI2, GNA11, GNA13, GNAQ, GNAS, GPC3, GPS2, GREM1, GRIN2A, GRM3, GSTP1, H1-4, H3-3A, H3C2, H4C5, HAS3, HAVCR2, HDAC1, HDAC2, HDAC4, HGF, HIF1A, HLA-A, HLA-B, HLA-C, HLA-DMB, HLA-DOB, HLA-DPB1, HLA-DQA1, HLA-DQA2, HLA-DQB1, HLA-DQB2, HLA-DRA, HLA-DRB1, HLA-DRB5, HLA-E, HLA-F, HLA-G, HNF1A, HNF1B, HOXA11, HOXB13, HRAS, HSD11B2, HSD3B1, HSD3B2, HSP90AA1, HSPH1, IDH1, IDH2, IDO1, IFIT1, IFIT2, IFIT3, IFNAR1, IFNAR2, IFNGR1, IFNGR2, IFNL3, IKBKE, IKZF1, IL10RA, IL15, IL2RA, IL6R, IL7R, ING1, INPP4B, IRF1, IRF2, IRF4, IRS2, ITPKB, JAK1, JAK2, JAK3, JUN, KAT6A, KDM5A, KDM5C, KDM6A, KDR, KEAP1, KEL, KIF1B, KIT, KLF4, KLHL6, KLLN, KMT2A, KMT2B, KMT2C, KMT2D, KRAS, L2HGDH, LAG3, LATS1, LCK, LDLR, LEF1, LMNA, LMO1, LRP1B, LYN, LZTR1, MAD2L2, MAF, MAFB, MAGI2, MALT1, MAP2K1, MAP2K2, MAP2K4, MAP3K1, MAP3K7, MAPK1, MAX, MC1R, MCL1, MDM2, MDM4, MED12, MEF2B, MEN1, MET, MGMT, MIB1, MITF, MKI67, MLH1, MLH3, MLLT3, MN1, MPL, MRE11, MS4A1, MSH2, MSH3, MSH6, MTAP, MTHFD2, MTHFR, MTOR, MTRR, MUTYH, MYB, MYC, MYCL, MYCN, MYD88, MYH11, NBN, NCOR1, NCOR2, NF1, NF2, NFE2L2, NFKBIA, NHERF1, NHP2, NKX2-1, NOTCH1, NOTCH2, NOTCH3, NOTCH4, NPM1, NQO1, NRAS, NRG1, NSD1, NSD2, NT5C2, NTHL1, NTRK1, NTRK2, NTRK3, NUDT15, NUP98, OLIG2, P2RY8, PAK1, PALB2, PALLD, PAX3, PAX5, PAX7, PAX8, PBRM1, PCBP1, PDCD1, PDCD1LG2, PDGFRA, PDGFRB, PDK1, PHF6, PHGDH, PHLPP1, PHLPP2, PHOX2B, PIAS4, PIK3C2B, PIK3CA, PIK3CB, PIK3CD, PIK3CG, PIK3R1, PIK3R2, PIM1, PML, PMS1, PMS2, POLD1, POLE, POLH, POLQ, POT1, POU2F2, PPARA, PPARD, PPARG, PPM1D, PPP1R15A, PPP2R1A, PPP2R2A, PPP6C, PRCC, PRDM1, PREX2, PRKAR1A, PRKDC, PRKN, PRSS1, PTCH1, PTCH2, PTEN, PTPN11, PTPN13, PTPN22, PTPRD, PTPRT, QKI, RAC1, RAD21, RAD50, RAD51, RAD51B, RAD51C, RAD51D, RAD54L, RAF1, RANBP2, RARA, RASA1, RB1, RBM10, RECQL4, RET, RHEB, RHOA, RICTOR, RINT1, RIT1, RNF139, RNF43, ROS1, RPL5, RPS15, RPS6KB1, RPTOR, RRM1, RSF1, RUNX1, RUNX1T1, RXRA, SCG5, SDHA, SDHAF2, SDHB, SDHC, SDHD, SEC23B, SEMA3C, SETBP1, SETD2, SF3B1, SGK1, SH2B3, SHH, SLC26A3, SLC47A2, SLC49A4, SLIT2, SLX4, SMAD2, SMAD3, SMAD4, SMARCA1, SMARCA4, SMARCB1, SMARCE1, SMC1A, SMC3, SMO, SOCS1, SOD2, SOX10, SOX2, SOX9, SPEN, SPINK1, SPOP, SPRED1, SRC, SRSF2, STAG2, STAT3, STAT4, STAT5A, STAT5B, STAT6, STING1, STK11, SUFU, SUZ12, SYK, SYNE1, TAF1, TANC1, TAP1, TAP2, TARBP2, TBC1D12, TBL1XR1, TBX3, TCF3, TCF7L2, TCL1A, TENT5C, TERT, TET2, TFE3, TFEB, TFEC, TGFBR1, TGFBR2, TIGIT, TMEM127, TMPRSS2, TNF, TNFAIP3, TNFRSF14, TNFRSF17, TNFRSF9, TOP1, TOP2A, TP53, TP63, TPM1, TPMT, TRAF3, TRAF7, TSC1, TSC2, TSHR, TUSC3, TYMS, U2AF1, UBE2T, UGT1A1, UGT1A9, UMPS, VEGFA, VEGFB, VHL, VSIR, WEE1, WNK1, WNK2, WRN, WT1, XPA, XPC, XPO1, XRCC1, XRCC2, XRCC3, YEATS4, ZFHX3, ZMYM3, ZNF217, ZNF471, ZNF620, ZNF750, ZNRF3, ZRSR2

Column: 13058_2023_1627_MOESM4_ESM.xlsx-All_Subtypes_mutations-Gene
Genes (42): ARID1B, AXIN2, BCR, BRCA2, CCNE1, CDH1, CHD2, CHEK2, CTNNA1, CYP3A5, ESR1, FANCA, FAS, FLT3, FOXA1, GATA3, HNF1B, KAT6A, KMT2C, MKI67, MSH3, MTHFR, MYC, NOTCH1, NQO1, PAK1, PIK3CA, PIK3CD, PMS2, PRKN, PTCH2, PTEN, RAD51D, RNF139, RSF1, SDHAF2, SLC47A2, TBC1D12, TBX3, TP53, VEGFB, XRCC2

Column: 13058_2023_1627_MOESM4_ESM.xlsx-HR_HER2-_genes-Gene
Genes (625): ABCB1, ABCC3, ABL1, ABL2, ABRAXAS1, ACTA2, ACVR1, ACVR1B, AGO1, AJUBA, AKT1, AKT2, AKT3, ALK, AMER1, APC, APLNR, APOB, AR, ARAF, ARHGAP26, ARHGAP35, ARID1A, ARID1B, ARID2, ARID5B, ASNS, ASPSCR1, ASXL1, ATIC, ATM, ATP7B, ATR, ATRX, AURKA, AURKB, AXIN1, AXIN2, AXL, B2M, BAP1, BARD1, BCL10, BCL11B, BCL2L1, BCL2L11, BCL6, BCL7A, BCLAF1, BCOR, BCORL1, BCR, BIRC3, BLM, BMPR1A, BRAF, BRCA1, BRCA2, BRD4, BRIP1, BTG1, BTK, C3orf70, C8orf34, CALR, CARD11, CARM1, CASP8, CASR, CBFB, CBL, CBLB, CBLC, CBR3, CCDC6, CCND1, CCND2, CCND3, CCNE1, CD19, CD22, CD274, CD40, CD70, CD79A, CD79B, CDC73, CDH1, CDK12, CDK4, CDK6, CDK8, CDKN1A, CDKN1B, CDKN1C, CDKN2A, CDKN2B, CDKN2C, CEBPA, CEP57, CFTR, CHD2, CHD4, CHD7, CHEK1, CHEK2, CIC, CIITA, CKS1B, CREBBP, CRKL, CRLF2, CSF1R, CSF3R, CTC1, CTCF, CTLA4, CTNNA1, CTNNB1, CTRC, CUL1, CUL3, CUL4A, CUL4B, CUX1, CXCR4, CYLD, CYP1B1, CYP2D6, CYP3A5, CYSLTR2, DAXX, DDB2, DDR2, DDX3X, DICER1, DIS3, DIS3L2, DKC1, DNM2, DNMT3A, DOT1L, DPYD, DYNC2H1, ECT2L, EGF, EGFR, EGLN1, EIF1AX, ELF3, ELOC, EMSY, ENG, EP300, EPCAM, EPHA2, EPHA7, EPHB1, EPHB2, EPOR, ERBB2, ERBB3, ERBB4, ERCC1, ERCC2, ERCC3, ERCC4, ERCC5, ERCC6, ERG, ERRFI1, ESR1, ETS1, ETS2, ETV1, ETV4, ETV5, ETV6, EWSR1, EZH2, FANCA, FANCB, FANCC, FANCD2, FANCE, FANCF, FANCG, FANCI, FANCL, FANCM, FAS, FAT1, FBXO11, FBXW7, FCGR2A, FCGR3A, FDPS, FGF1, FGF10, FGF14, FGF2, FGF23, FGF3, FGF4, FGF5, FGF6, FGF7, FGF8, FGF9, FGFR1, FGFR2, FGFR3, FGFR4, FH, FHIT, FLCN, FLT1, FLT3, FLT4, FNTB, FOXA1, FOXL2, FOXO1, FOXO3, FOXP1, FOXQ1, FRS2, FUBP1, FUS, GABRA6, GALNT12, GATA1, GATA2, GATA3, GATA4, GATA6, GEN1, GLI1, GLI2, GNA11, GNA13, GNAQ, GNAS, GPC3, GPS2, GREM1, GRIN2A, GRM3, GSTP1, H1-4, H3-3A, H3C2, H4C5, HAS3, HAVCR2, HDAC1, HDAC2, HDAC4, HGF, HIF1A, HLA-A, HLA-B, HLA-C, HLA-DOB, HLA-DPB1, HLA-DQA1, HLA-DQA2, HLA-DQB2, HLA-DRA, HLA-DRB5, HLA-F, HLA-G, HNF1A, HNF1B, HOXA11, HOXB13, HRAS, HSD11B2, HSD3B1, HSD3B2, HSP90AA1, HSPH1, IDH1, IDH2, IDO1, IFIT1, IFIT2, IFIT3, IFNAR1, IFNAR2, IFNGR1, IFNGR2, IFNL3, IKBKE, IKZF1, IL10RA, IL15, IL2RA, IL6R, IL7R, ING1, INPP4B, IRF1, IRF2, IRF4, IRS2, ITPKB, JAK1, JAK2, JAK3, JUN, KAT6A, KDM5A, KDM5C, KDM6A, KDR, KEAP1, KEL, KIF1B, KIT, KLF4, KLHL6, KMT2A, KMT2B, KMT2C, KMT2D, KRAS, L2HGDH, LAG3, LATS1, LCK, LDLR, LEF1, LMNA, LMO1, LRP1B, LYN, LZTR1, MAF, MAFB, MAGI2, MALT1, MAP2K1, MAP2K2, MAP2K4, MAP3K1, MAP3K7, MAPK1, MAX, MC1R, MCL1, MDM2, MDM4, MED12, MEF2B, MEN1, MET, MGMT, MIB1, MITF, MKI67, MLH1, MLH3, MLLT3, MN1, MPL, MRE11, MS4A1, MSH2, MSH3, MSH6, MTAP, MTHFD2, MTHFR, MTOR, MTRR, MUTYH, MYB, MYC, MYCL, MYCN, MYD88, MYH11, NBN, NCOR1, NCOR2, NF1, NF2, NFE2L2, NFKBIA, NHERF1, NHP2, NKX2-1, NOTCH1, NOTCH2, NOTCH3, NOTCH4, NPM1, NQO1, NRAS, NRG1, NSD1, NSD2, NT5C2, NTHL1, NTRK1, NTRK2, NTRK3, NUDT15, NUP98, OLIG2, P2RY8, PAK1, PALB2, PALLD, PAX3, PAX5, PAX7, PAX8, PBRM1, PCBP1, PDCD1, PDCD1LG2, PDGFRA, PDGFRB, PDK1, PHF6, PHGDH, PHLPP1, PHLPP2, PHOX2B, PIAS4, PIK3C2B, PIK3CA, PIK3CB, PIK3CD, PIK3CG, PIK3R1, PIK3R2, PIM1, PML, PMS1, PMS2, POLD1, POLE, POLH, POLQ, POT1, POU2F2, PPARA, PPARD, PPARG, PPM1D, PPP1R15A, PPP2R1A, PPP2R2A, PPP6C, PRCC, PRDM1, PREX2, PRKAR1A, PRKDC, PRKN, PRSS1, PTCH1, PTCH2, PTEN, PTPN11, PTPN13, PTPN22, PTPRD, PTPRT, QKI, RAC1, RAD21, RAD50, RAD51, RAD51B, RAD51C, RAD51D, RAD54L, RAF1, RANBP2, RARA, RASA1, RB1, RBM10, RECQL4, RET, RHEB, RHOA, RICTOR, RINT1, RIT1, RNF139, RNF43, ROS1, RPL5, RPS15, RPS6KB1, RPTOR, RRM1, RSF1, RUNX1, RUNX1T1, RXRA, SCG5, SDHA, SDHAF2, SDHB, SDHC, SDHD, SEC23B, SEMA3C, SETBP1, SETD2, SF3B1, SGK1, SH2B3, SHH, SLC26A3, SLC47A2, SLC49A4, SLIT2, SLX4, SMAD2, SMAD3, SMAD4, SMARCA1, SMARCA4, SMARCB1, SMARCE1, SMC1A, SMC3, SMO, SOCS1, SOD2, SOX10, SOX2, SOX9, SPEN, SPOP, SPRED1, SRC, SRSF2, STAG2, STAT3, STAT4, STAT5A, STAT5B, STAT6, STING1, STK11, SUFU, SUZ12, SYK, SYNE1, TAF1, TANC1, TAP1, TAP2, TARBP2, TBC1D12, TBL1XR1, TBX3, TCF3, TCF7L2, TCL1A, TENT5C, TERT, TET2, TFEB, TFEC, TGFBR1, TGFBR2, TIGIT, TMEM127, TMPRSS2, TNF, TNFAIP3, TNFRSF14, TNFRSF17, TNFRSF9, TOP1, TOP2A, TP53, TP63, TPM1, TPMT, TRAF3, TRAF7, TSC1, TSC2, TSHR, TUSC3, TYMS, U2AF1, UBE2T, UGT1A1, UGT1A9, UMPS, VEGFA, VEGFB, VHL, VSIR, WEE1, WNK1, WNK2, WRN, WT1, XPA, XPC, XPO1, XRCC1, XRCC2, XRCC3, YEATS4, ZFHX3, ZMYM3, ZNF217, ZNF471, ZNF620, ZNF750, ZNRF3, ZRSR2

Column: 13058_2023_1627_MOESM4_ESM.xlsx-HR_HER2-_mutations-Gene
Genes (23): AKT1, ARID1B, AXIN2, BCR, CYP3A5, EPHB2, FGFR1, GATA3, IKZF1, KAT6A, KMT2C, MRE11, MYC, PAK1, PDK1, PHLPP1, PIK3CA, POLE, PTCH2, PTEN, RNF139, VEGFB, XRCC2

Column: 13058_2023_1627_MOESM4_ESM.xlsx-TNBC_genes-Gene
Genes (612): ABCB1, ABCC3, ABL1, ABL2, ABRAXAS1, ACTA2, ACVR1, ACVR1B, AGO1, AJUBA, AKT1, AKT2, AKT3, ALK, AMER1, APC, APLNR, APOB, AR, ARAF, ARHGAP26, ARHGAP35, ARID1A, ARID1B, ARID2, ARID5B, ASNS, ASPSCR1, ASXL1, ATIC, ATM, ATP7B, ATR, ATRX, AURKA, AURKB, AXIN1, AXIN2, AXL, B2M, BAP1, BARD1, BCL10, BCL11B, BCL2L1, BCL2L11, BCL6, BCL7A, BCLAF1, BCOR, BCORL1, BCR, BIRC3, BLM, BMPR1A, BRAF, BRCA1, BRCA2, BRD4, BRIP1, BTG1, BTK, C3orf70, C8orf34, CALR, CARD11, CARM1, CASP8, CASR, CBFB, CBL, CBLB, CBLC, CBR3, CCDC6, CCND1, CCND2, CCND3, CCNE1, CD19, CD22, CD274, CD40, CD70, CD79A, CD79B, CDC73, CDH1, CDK12, CDK4, CDK6, CDK8, CDKN1A, CDKN1B, CDKN1C, CDKN2A, CDKN2B, CDKN2C, CEBPA, CEP57, CFTR, CHD2, CHD4, CHD7, CHEK1, CHEK2, CIC, CIITA, CKS1B, CREBBP, CRKL, CRLF2, CSF1R, CSF3R, CTC1, CTCF, CTLA4, CTNNA1, CTNNB1, CUL1, CUL4A, CUL4B, CUX1, CXCR4, CYLD, CYP1B1, CYP2D6, CYP3A5, CYSLTR2, DAXX, DDB2, DDR2, DDX3X, DICER1, DIS3, DIS3L2, DKC1, DNM2, DNMT3A, DOT1L, DPYD, DYNC2H1, ECT2L, EGF, EGFR, EGLN1, ELF3, ELOC, EMSY, ENG, EP300, EPCAM, EPHA2, EPHA7, EPHB1, EPHB2, EPOR, ERBB2, ERBB3, ERBB4, ERCC1, ERCC2, ERCC3, ERCC4, ERCC5, ERCC6, ERG, ERRFI1, ESR1, ETS1, ETS2, ETV1, ETV4, ETV5, ETV6, EWSR1, EZH2, FANCA, FANCB, FANCC, FANCD2, FANCE, FANCF, FANCG, FANCI, FANCL, FANCM, FAS, FAT1, FBXO11, FBXW7, FCGR2A, FCGR3A, FDPS, FGF1, FGF10, FGF14, FGF2, FGF23, FGF3, FGF4, FGF5, FGF6, FGF7, FGF8, FGF9, FGFR1, FGFR2, FGFR3, FGFR4, FH, FHIT, FLCN, FLT1, FLT3, FLT4, FNTB, FOXA1, FOXL2, FOXO1, FOXO3, FOXP1, FOXQ1, FRS2, FUBP1, FUS, GABRA6, GALNT12, GATA1, GATA2, GATA3, GATA4, GATA6, GEN1, GLI1, GLI2, GNA11, GNA13, GNAQ, GNAS, GPC3, GPS2, GREM1, GRIN2A, GRM3, GSTP1, H1-4, H3-3A, H3C2, H4C5, HAS3, HAVCR2, HDAC1, HDAC2, HDAC4, HGF, HIF1A, HLA-A, HLA-B, HLA-C, HLA-DPB1, HLA-DRA, HLA-G, HNF1A, HNF1B, HOXA11, HOXB13, HRAS, HSD11B2, HSD3B1, HSD3B2, HSP90AA1, HSPH1, IDH1, IDH2, IDO1, IFIT1, IFIT2, IFIT3, IFNAR1, IFNAR2, IFNGR1, IFNGR2, IFNL3, IKBKE, IKZF1, IL10RA, IL15, IL2RA, IL6R, IL7R, ING1, INPP4B, IRF1, IRF2, IRF4, IRS2, ITPKB, JAK1, JAK2, JAK3, JUN, KAT6A, KDM5A, KDM5C, KDM6A, KDR, KEAP1, KEL, KIF1B, KIT, KLF4, KLHL6, KLLN, KMT2A, KMT2B, KMT2C, KMT2D, KRAS, L2HGDH, LAG3, LATS1, LCK, LDLR, LEF1, LMNA, LRP1B, LYN, LZTR1, MAF, MAFB, MAGI2, MALT1, MAP2K1, MAP2K2, MAP2K4, MAP3K1, MAP3K7, MAPK1, MC1R, MCL1, MDM2, MDM4, MED12, MEF2B, MEN1, MET, MGMT, MIB1, MITF, MKI67, MLH1, MLH3, MLLT3, MN1, MPL, MRE11, MS4A1, MSH2, MSH3, MSH6, MTAP, MTHFD2, MTHFR, MTOR, MTRR, MUTYH, MYB, MYC, MYCL, MYCN, MYD88, MYH11, NBN, NCOR1, NCOR2, NF1, NF2, NFE2L2, NFKBIA, NHERF1, NHP2, NKX2-1, NOTCH1, NOTCH2, NOTCH3, NOTCH4, NPM1, NQO1, NRAS, NRG1, NSD1, NSD2, NT5C2, NTHL1, NTRK1, NTRK2, NTRK3, NUDT15, NUP98, OLIG2, P2RY8, PAK1, PALB2, PALLD, PAX3, PAX5, PAX7, PAX8, PBRM1, PDCD1, PDCD1LG2, PDGFRA, PDGFRB, PDK1, PHF6, PHGDH, PHLPP1, PHLPP2, PHOX2B, PIAS4, PIK3C2B, PIK3CA, PIK3CB, PIK3CD, PIK3CG, PIK3R1, PIK3R2, PIM1, PML, PMS1, PMS2, POLD1, POLE, POLH, POLQ, POT1, POU2F2, PPARA, PPARD, PPARG, PPM1D, PPP1R15A, PPP2R1A, PPP2R2A, PPP6C, PRCC, PRDM1, PREX2, PRKAR1A, PRKDC, PRKN, PRSS1, PTCH1, PTCH2, PTEN, PTPN11, PTPN13, PTPN22, PTPRD, PTPRT, QKI, RAC1, RAD21, RAD50, RAD51, RAD51B, RAD51C, RAD51D, RAD54L, RAF1, RANBP2, RARA, RASA1, RB1, RBM10, RECQL4, RET, RHEB, RHOA, RICTOR, RINT1, RIT1, RNF139, RNF43, ROS1, RPL5, RPS6KB1, RPTOR, RRM1, RSF1, RUNX1, RUNX1T1, RXRA, SCG5, SDHA, SDHAF2, SDHB, SDHC, SDHD, SEC23B, SEMA3C, SETBP1, SETD2, SF3B1, SGK1, SH2B3, SHH, SLC26A3, SLC47A2, SLC49A4, SLIT2, SLX4, SMAD2, SMAD3, SMAD4, SMARCA1, SMARCA4, SMARCB1, SMARCE1, SMC1A, SMC3, SMO, SOCS1, SOD2, SOX10, SOX2, SOX9, SPEN, SPOP, SPRED1, SRC, SRSF2, STAG2, STAT3, STAT4, STAT5A, STAT5B, STAT6, STK11, SUFU, SUZ12, SYK, SYNE1, TAF1, TANC1, TAP1, TAP2, TARBP2, TBC1D12, TBL1XR1, TBX3, TCF3, TCF7L2, TCL1A, TENT5C, TERT, TET2, TFE3, TFEB, TFEC, TGFBR1, TGFBR2, TIGIT, TMEM127, TMPRSS2, TNF, TNFAIP3, TNFRSF17, TNFRSF9, TOP1, TOP2A, TP53, TP63, TPM1, TPMT, TRAF3, TRAF7, TSC1, TSC2, TSHR, TUSC3, TYMS, U2AF1, UBE2T, UGT1A1, UGT1A9, UMPS, VEGFA, VEGFB, VHL, VSIR, WEE1, WNK1, WNK2, WRN, WT1, XPA, XPC, XPO1, XRCC1, XRCC2, XRCC3, YEATS4, ZFHX3, ZMYM3, ZNF217, ZNF471, ZNF620, ZNF750, ZNRF3, ZRSR2

Column: 13058_2023_1627_MOESM4_ESM.xlsx-TNBC_mutations-Gene
Genes (13): ABCC3, ACVR1, CCNE1, CEP57, EPHB1, KAT6A, KMT2C, MCL1, MYB, POLD1, QKI, SMAD3, WNK2
